Source: Rummagene, which extracts columns of genes from supplementary tables. Genes are given as human symbols even where the study used another organism, and not in the table's order.

Genes (398): AASS, ACCS, ACTMAP, ADAMTS6, ADAR, AKAP8L, AKR1C2, ALG13, ALG6, ALMS1, AMDHD2, ANXA4, ARHGAP19, ARHGEF40, ARIH2, ARL6IP4, ASAH1, ASL, ATG9A, ATP5MC1, ATP6AP1, BABAM1, BAIAP2, BANP, BCL2L1, BCS1L, BICD1, BRWD3, C12orf57, C18orf54, C19orf47, C5orf22, C8orf76, CAB39, CABIN1, CABYR, CACTIN, CARS2, CASK, CCDC14, CCDC24, CCDC66, CCHCR1, CCNL2, CDAN1, CDK10, CDK5RAP3, CDKN1C, CELF2, CENPX, CEP164, CEP170, CEP95, CERS5, CFAP69, CHD3, CHD8, CHID1, CLCN5, CLN3, CLN6, CLN8, COBLL1, COL16A1, CPEB3, CPNE1, CPSF3, CRK, CSAD, CSF2RA, CSTF1, CTNND1, CTSB, CUL7, CXXC1, DDX55, DECR2, DEDD2, DEPDC5, DHRS2, DIS3L2, DNAJC17, DNHD1, DPAGT1, DPH2, DPP7, DRC9, DSN1, DUOX1, DUOXA1, DUS1L, DVL1, ECI1, EHBP1, EHMT2, EIF3K, ELMOD3, ELOVL1, ELOVL7, EMC4, ENGASE, ENY2, EOLA2, EPN3, ERC1, ESRP1, ETF1, FAM149B1, FAM91A1, FASTK, FBXL12, FBXW5, FDXR, FECH, FKRP, FLOT1, FOXP1, FUZ, GALT, GATD1, GCNT2, GDAP1, GGA2, GLDC, GOLGA3, GOLGB1, GORASP1, GPN3, GSAP, GTF3C1, GTF3C2, GTF3C4, GTPBP2, GUK1, HARS2, HDAC6, HDAC9, HEATR6, HERPUD2, HM13, HMGN2, HPS1, HPS5, HSD3B7, HTRA2, IDH3B, IFI6, IFTAP, IKBKB, INTS11, INTS14, INTS8, ITCH, ITGB6, ITPRID2, JMJD8, KAT6B, KBTBD2, KCNN4, KIFC3, KLC1, KLF7, LARP7, LARS1, LAS1L, LAT2, LETMD1, LIN54, LTBP4, MALT1, MAP3K12, MAPK12, MCTS1, MECR, MED15, METTL26, METTL4, MGA, MICALL2, MIGA1, MRE11, MRPL24, MRPL55, MRRF, MSLN, MST1, MTERF4, MTHFSD, MTIF2, MVD, N4BP2L2, NCBP3, NCKIPSD, NDUFS8, NEK2, NIT2, NKAPD1, NMD3, NME6, NMRAL1, NOL3, NOLC1, NOP53, NOP56, NPIPA1, NPL, NSD1, NSUN4, NUBP2, NUCB2, NUDT12, NUDT16L1, OCIAD1, ODF2, OS9, OSBPL3, PABPC1, PACS2, PANK2, PARD3, PARL, PARP10, PCBP4, PCID2, PCNT, PCNX4, PDLIM2, PDXK, PEX1, PFDN5, PFKM, PGAP2, PHF5A, PHKG2, PHLDB1, PITRM1, PLAU, PLD2, PLEKHB2, PNPLA2, PNPLA5, POLD1, POLR2E, POLR2F, POMT1, PON2, POP5, PPIA, PPIF, PPIH, PPOX, PRDM10, PRICKLE3, PRKRA, PROSER3, PRRC2C, PSMC3IP, PSMC6, PTGES2, PTK2, PUS7L, RAD51AP1, RAD52, RAD9A, RALGAPA1, RANBP3, RAP1B, RAP1GDS1, RCC1, RETSAT, RFC5, RHPN1, RNF126, RNF146, RNF185, RNF19A, ROBO3, RPL12, RPL30, RPLP0, RPUSD1, RRP8, SAMD4A, SDHB, SDR39U1, SEMA3B, SFSWAP, SGCE, SH3RF2, SH3YL1, SHROOM1, SLC25A19, SLC25A37, SLC33A1, SLC37A4, SLC50A1, SLC52A2, SLC5A6, SLFN11, SMARCA1, SMARCB1, SMARCE1, SMG7, SORBS2, SPATA20, SPEG, SPG7, SPRYD3, SREBF1, SRSF5, SSH3, ST3GAL3, STARD3, STK25, STRADA, STT3A, STX10, STX16, SYBU, SYTL3, TAF6, TAFAZZIN, TANGO2, TARDBP, TATDN1, TCIRG1, TDRKH, TGFBI, THAP9, THBS3, THUMPD2, TIA1, TINAGL1, TLE3, TM7SF2, TMBIM4, TMEM161B, TMEM218, TMEM231, TMEM68, TOP3B, TOP6BL, TP53BP1, TP53I3, TPP1, TPRKB, TRAPPC2, TRAPPC6B, TRIM16, TRMT1, TROAP, TRRAP, TSC1, TSLIG1, TSPAN4, UBE2J2, UBE2T, UFD1, UFSP2, UPP1, UPRT, USP32, USP37, USP48, USP53, VAMP7, VARS2, VEGFA, WBP1, WDR3, WDR73, WDR90, WNK1, WTAP, XPNPEP1, XPO1, XPOT, YY1AP1, ZBTB35, ZC3H18, ZFAND1, ZFAND4, ZFP90, ZGPAT, ZMAT2, ZMYND15, ZNF148, ZNF180, ZNF266, ZNF280D, ZNF33A, ZNF418, ZNF528, ZNF641, ZNF740, ZNF827, ZSCAN26, ZXDC
Column: can-25-4971_table_s8_suppst8.xlsx-HCC1806-A5SS_MATS_JC-GeneID

Genes (398): AASS, ACCS, ACTMAP, ADAMTS6, ADAR, AKAP8L, AKR1C2, ALG13, ALG6, ALMS1, AMDHD2, ANXA4, ARHGAP19, ARHGEF40, ARIH2, ARL6IP4, ASAH1, ASL, ATG9A, ATP5MC1, ATP6AP1, BABAM1, BAIAP2, BANP, BCL2L1, BCS1L, BICD1, BRWD3, C12orf57, C18orf54, C19orf47, C5orf22, C8orf76, CAB39, CABIN1, CABYR, CACTIN, CARS2, CASK, CCDC14, CCDC24, CCDC66, CCHCR1, CCNL2, CDAN1, CDK10, CDK5RAP3, CDKN1C, CELF2, CENPX, CEP164, CEP170, CEP95, CERS5, CFAP69, CHD3, CHD8, CHID1, CLCN5, CLN3, CLN6, CLN8, COBLL1, COL16A1, CPEB3, CPNE1, CPSF3, CRK, CSAD, CSF2RA, CSTF1, CTNND1, CTSB, CUL7, CXXC1, CYP2D7, DDX55, DECR2, DEDD2, DEPDC5, DHRS2, DIS3L2, DNAJC17, DNHD1, DPAGT1, DPH2, DPP7, DRC9, DSN1, DUOX1, DUOXA1, DUS1L, DVL1, ECI1, EHBP1, EHMT2, EIF3K, ELMOD3, ELOVL1, ELOVL7, EMC4, ENGASE, ENY2, EOLA2, EPN3, ERC1, ESRP1, ETF1, FAM149B1, FAM91A1, FASTK, FBXL12, FBXW5, FDXR, FECH, FKRP, FLOT1, FOXP1, FUZ, GALT, GATD1, GCNT2, GDAP1, GGA2, GLDC, GOLGA3, GOLGB1, GORASP1, GPN3, GSAP, GTF3C1, GTF3C2, GTF3C4, GTPBP2, GUK1, HARS2, HDAC6, HDAC9, HEATR6, HERPUD2, HM13, HMGN2, HPS1, HPS5, HSD3B7, HTRA2, IDH3B, IFI6, IFTAP, IKBKB, INTS11, INTS14, INTS8, ITCH, ITGB6, ITPRID2, JMJD8, KAT6B, KBTBD2, KCNN4, KIFC3, KLC1, KLF7, LARP7, LARS1, LAS1L, LAT2, LETMD1, LIN54, LTBP4, MALT1, MAP3K12, MAPK12, MCTS1, MECR, MED15, METTL26, METTL4, MGA, MICALL2, MIGA1, MRE11, MRPL24, MRPL55, MRRF, MSLN, MST1, MTERF4, MTHFSD, MTIF2, MVD, N4BP2L2, NCBP3, NCKIPSD, NDUFS8, NEK2, NIT2, NKAPD1, NMD3, NME6, NMRAL1, NOL3, NOLC1, NOP53, NOP56, NPIPA1, NPL, NSD1, NSUN4, NUBP2, NUCB2, NUDT12, NUDT16L1, OCIAD1, ODF2, OS9, OSBPL3, PABPC1, PACS2, PANK2, PARD3, PARL, PARP10, PCBP4, PCID2, PCNT, PCNX4, PDLIM2, PDXK, PEX1, PFDN5, PFKM, PGAP2, PHF5A, PHKG2, PHLDB1, PITRM1, PLAU, PLD2, PLEKHB2, PNPLA2, PNPLA5, POLD1, POLR2E, POLR2F, POMT1, PON2, POP5, PPIA, PPIF, PPIH, PPOX, PRDM10, PRICKLE3, PRKRA, PROSER3, PRRC2C, PSMC3IP, PSMC6, PTGES2, PTK2, PUS7L, RAD51AP1, RAD52, RAD9A, RALGAPA1, RANBP3, RAP1B, RAP1GDS1, RCC1, RETSAT, RFC5, RHPN1, RNF126, RNF146, RNF185, RNF19A, ROBO3, RPL12, RPL30, RPLP0, RPUSD1, RRP8, SAMD4A, SDHB, SDR39U1, SEMA3B, SFSWAP, SGCE, SH3RF2, SH3YL1, SHROOM1, SLC25A19, SLC25A37, SLC33A1, SLC37A4, SLC50A1, SLC52A2, SLC5A6, SLFN11, SMARCA1, SMARCB1, SMARCE1, SMG7, SORBS2, SPATA20, SPEG, SPG7, SPRYD3, SREBF1, SRSF5, SSH3, ST3GAL3, STARD3, STK25, STRADA, STT3A, STX10, STX16, SYBU, SYTL3, TAF6, TANGO2, TARDBP, TATDN1, TCIRG1, TDRKH, TGFBI, THAP9, THBS3, THUMPD2, TIA1, TINAGL1, TLE3, TM7SF2, TMBIM4, TMEM161B, TMEM218, TMEM231, TMEM68, TOP3B, TOP6BL, TP53BP1, TP53I3, TPP1, TPRKB, TRAPPC2, TRAPPC6B, TRIM16, TRMT1, TROAP, TRRAP, TSC1, TSLIG1, TSPAN4, UBE2J2, UBE2T, UFD1, UFSP2, UPP1, UPRT, USP32, USP37, USP48, USP53, VAMP7, VARS2, VEGFA, WBP1, WDR3, WDR73, WDR90, WNK1, WTAP, XPNPEP1, XPO1, XPOT, YY1AP1, ZBTB35, ZC3H18, ZFAND1, ZFAND4, ZFP90, ZGPAT, ZMAT2, ZMYND15, ZNF148, ZNF180, ZNF266, ZNF280D, ZNF33A, ZNF418, ZNF528, ZNF641, ZNF740, ZNF827, ZSCAN26, ZXDC
Column: can-25-4971_table_s8_suppst8.xlsx-HCC1806-A5SS_MATS_JC-geneSymbol

Genes (361): AAMDC, AASS, ABHD14A-ACY1, ABI1, ABI2, ABL2, ACAD10, ACOXL, ACP2, ADAM15, ADCY6, ADIPOR2, ALG6, AMBRA1, ANKMY1, ANKRD11, ANKRD39, AP3S2, ARB2A, ARF4, ARHGEF18, ARID1B, ARIH2, ARPC4-TTLL3, ARPP19, ASNSD1, ATE1, ATG13, ATP13A3, ATP2C1, ATR, ATXN3, BAZ1B, BCAT1, BCAT2, BCKDHA, BCL2L12, BCL9L, BRPF3, CACNB3, CAMTA2, CARD8, CARS2, CASP8, CATSPER1, CBY1, CD44, CDIN1, CEACAM19, CELF1, CERS4, CFAP251, CHFR, CHRM3, CLEC16A, CLIP2, CMPK1, CNOT2, CNTNAP3B, COG5, COL13A1, CPSF1, CPSF7, CPT1A, CRLS1, CSMD3, CSRP1, CYBC1, DAZAP1, DDX55, DENND2B, DHDDS, DHODH, DHRS4L2, DHX15, DHX57, DLG1, DMKN, DMTF1, DNM1L, DOCK6, DPM1, DPP8, DRAM2, EHMT2, EI24, EIF2A, EIF4E, EIF4G1, ELP2, ENAH, ENDOV, ENTPD6, EPB41, EPS8L1, EXO1, EXOSC2, FAIM, FBRSL1, FBXL13, FBXW4, FCSK, FGFR1, FLOT1, FNBP1, FXYD3, FXYD5, FYN, GALK2, GAPVD1, GARIN5A, GET1, GLB1, GNB1, GPR107, GSDMB, GTF2H1, GTPBP10, HACL1, HCFC1R1, HDAC10, HDAC11, HEXD, HJURP, HMG20B, HMGN2, HMGXB3, HNRNPM, HSD3B7, IDE, IFI44, IKZF4, IL6R, INPP5B, INPP5E, INTS15, INTS7, IRF5, ISYNA1, ITFG2, ITPRID2, JAG2, KCTD17, KIF27, KIRREL1, KLC1, KTN1, KYAT1, LAMA5, LARP4, LDAH, LGALS9B, LGALS9C, LIN54, LONP2, LSM14A, LSR, LTBP2, LTBR, MACROH2A1, MAPDA, MAPK14, MAPKAPK5, MARK3, MAST2, MBNL1, MEGF6, MICAL2, MICALL1, MIOS, MLH3, MPHOSPH10, MPRIP, MRNIP, MRPL55, MSLN, MTDH, MTIF3, MUSK, MVB12A, MYPN, MYSM1, N4BP2L1, N4BP2L2, NAA16, NAA40, NAE1, NAPB, NASP, NBPF9, NDUFAF7, NEURL1B, NFE2L1, NIN, NIT2, NLRP2, NMRAL1, NMU, NR2C1, NT5C2, NT5C3A, NUBP2, NUDT14, NUDT5, NUMA1, NXPE3, OBSCN, OGG1, OPTN, OSBPL3, OSBPL9, OXNAD1, P2RX4, PACC1, PADI1, PARP12, PARP6, PBX4, PCNX1, PDK1, PDLIM7, PFKL, PGAP2, PGS1, PHF20L1, PILRB, PLAC8, PMF1, POLR2G, PPHLN1, PPOX, PPP3CB, PPP6R2, PPP6R3, PPRC1, PRDM2, PRKRIP1, PROM2, PTAR1, PTCD2, PTGES3, PTPN20, PTPN4, PUS7L, RAD51D, RANBP10, RBBP8, RBM34, RBMS2, RELCH, RFFL, RFX2, RGS7, RHOD, RHPN2, RMP64, RNF14, RNF144B, RNF8, RNPEP, RPAIN, RPAP1, RPS9, RYK, S100A13, SAE1, SEC16A, SEC22B, SEPTIN2, SGCE, SHOC1, SIN3B, SLC16A5, SLC25A14, SLC25A36, SLC35D4, SLC39A13, SLC50A1, SLMAP, SLTM, SMURF1, SNX14, SNX5, SOAT1, SP3, SPATS2L, SPG7, SREBF2, SRGAP1, ST7L, STAU1, STRADA, STXBP4, TAF13, TAF2, TAFAZZIN, TBC1D10A, TBC1D2, TBC1D5, TBCEL, TCF7L2, TEAD1, TEAD4, TFDP1, TFPI, TLE1, TMEM126B, TMEM131, TMEM14B, TMEM175, TMTC4, TNKS2, TNPO1, TNRC6B, TOGARAM1, TOP1, TPK1, TRADD, TSTD2, TTBK2, TXNRD1, TYW1, UBE2Q2, UBR2, UBXN11, UBXN2B, UEVLD, UMPS, UPF3A, UPP1, USB1, USF2, USP18, USP48, USP53, UST, VDAC2, VEZT, VIPR1, VIT, VMP1, WDR53, XRRA1, YIPF4, YPEL5, ZHX2, ZMYM6, ZMYND11, ZMYND8, ZNF12, ZNF274, ZNF346, ZNF638, ZNF644, ZNF707, ZNG1A, ZNG1F, ZSCAN20, ZSWIM7, ZYG11A, ZZZ3
Column: can-25-4971_table_s8_suppst8.xlsx-HCC1806-MXE_MATS_JC-GeneID

Genes (611): AAMP, ABCC3, ABCF3, ABHD11, ABHD14A-ACY1, ACAD11, ACADVL, ACTMAP, ADA, ADAM17, ADAM8, ADAMTS1, ADAR, ADARB1, ADCY6, ADD1, ADGRF1, AKAP8L, AKT2, ALDH3B1, ALKBH2, ALOX15, ALS2CL, ANK3, ANKRD11, ANKRD13B, ANKRD13D, AP3D1, AP5Z1, APBA3, APBB3, APEH, ARAP1, ARAP3, ARF5, ARFRP1, ARGLU1, ARHGAP21, ARHGAP4, ARHGDIA, ARHGEF4, ARHGEF40, ARL16, ARL6IP4, ARRDC1, ARTN, ASL, ASTE1, ASXL1, ATAD3B, ATAT1, ATF4, ATG16L1, ATG4D, ATG9A, ATOSB, ATP13A1, ATRX, ATXN2L, B2M, B4GALNT3, BCLAF1, BCO2, BCS1L, BIRC5, BPHL, BRAT1, BRF1, BUD23, C14orf93, C1orf159, C1orf174, C21orf58, C6orf136, CANT1, CAPN10, CAPN2, CAPRIN2, CARD9, CASP1, CCDC159, CCDC180, CCDC24, CCDC78, CCDC88A, CCNL2, CD36, CD55, CDC37, CDC42SE1, CDK10, CDK5RAP3, CENPT, CEP170, CEP350, CHD8, CHKB, CHMP2A, CHRNB1, CHTOP, CIAO1, CIRBP, CLCN2, CLK3, CLK4, COCH, COG4, COL1A1, COMMD3, COMMD4, COMTD1, CPLANE1, CPNE2, CPSF1, CPSF7, CREB3L4, CRELD1, CSNK1G2, CSRP1, CTC1, CTDNEP1, CTNNB1, CXCL3, CYP2W1, CYP4V2, DCAF7, DCTN1, DCXR, DDIT3, DDX11, DDX19A, DDX27, DDX39B, DDX3X, DDX41, DDX47, DDX5, DDX51, DDX55, DECR2, DGKA, DGKZ, DHX38, DLG5, DMKN, DNHD1, DNM1, DPH1, DPH7, DPM2, DPP3, DPP7, DPP9, DSN1, DYNC1H1, DYNC2H1, DYNLL1, EEF2KMT, EFHC1, EFTUD2, EIF2A, EIF2B5, EIF4A1, EML3, ENDOV, ENOSF1, ESPL1, ESYT1, ETHE1, ETV4, F12, FADS3, FAM135A, FASTK, FBF1, FBL, FBRSL1, FBXW10B, FBXW7, FCHSD1, FCSK, FDX2, FDXR, FKRP, FLAD1, FLII, FLOT1, FMNL1, FNBP1L, FRMD5, FZD6, GALE, GALT, GAPDH, GATD1, GCH1, GET4, GLYR1, GMPPA, GNB3, GORASP1, GPS1, GPS2, GRINA, GRK2, GRSF1, GSDMD, GSTK1, GSTZ1, GTF3C1, GUK1, HADH, HAGHL, HARS1, HAX1, HDAC10, HDAC6, HDGF, HDLBP, HECTD3, HERPUD2, HEXD, HFE, HMBS, HMG20B, HMGN2, HNRNPH1, HOOK2, HPN, HSF4, HSPE1, HTRA2, IBTK, IDH3B, IDH3G, IFT140, IKBKB, ILF3, ING4, INO80E, INPPL1, INTS6L, INVS, IPO4, IQGAP3, ISYNA1, ITGA2B, ITGA3, ITGB1BP1, ITPRID2, IZUMO4, JMJD8, KAT6B, KATNB1, KCNN4, KDM3A, KDM5C, KIF22, KIFC2, KLHDC2, KMT5C, KPNA5, LARP1B, LAT, LEMD2, LPCAT4, LUC7L, LZTR1, MACF1, MAF1, MAMDC4, MAN2B1, MANSC1, MAP3K7, MAP4K2, MAPK15, MARF1, MARS1, MAT2A, MCRIP2, MED12, MED17, MED23, MED25, MEN1, METTL17, METTL23, METTL3, MFAP2, MICALL2, MIIP, MINK1, MKRN1, MLST8, MLX, MOB2, MPPE1, MRNIP, MRPL2, MRPL20, MRPL28, MTHFR, MTO1, MUTYH, MVD, MYBBP1A, MYO9B, MYRF, MZF1, NAA40, NAGA, NAGK, NARF, NAT9, NCK1, NCKAP5L, NCOR2, NECAB3, NEIL1, NELFE, NFE2L1, NGDN, NIT2, NKAPD1, NMRAL1, NOL11, NOL3, NOP2, NOSIP, NPHP1, NR2C2, NR2C2AP, NSD1, NSMCE1, NSUN5, NT5C, NUBP2, NUCLEOLIN, NUP54, NUP62, ORC2, ORMDL1, OXSM, P3H1, PABPC1, PAN2, PAX6, PCK2, PCNX2, PCSK4, PDGFC, PDXDC1, PEAR1, PELP1, PFDN5, PFKL, PGAP1, PGAP2, PHC1, PHF12, PHPT1, PI4KA, PICK1, PIDD1, PILRB, PKD1, PLEKHM2, PLK3, PLSCR1, PLXNB1, PMEL, PNP, PNPO, POLE3, POLM, POMGNT1, POMT1, POR, PPFIBP2, PPIE, PPIL2, PPOX, PPP1CA, PPP1R8, PPP4C, PQBP1, PREB, PRKAG1, PRP4K, PRPF39, PSMC1, PSMD4, PSMD8, PSME1, PTBP1, PTGES2, PTGR2, PTPN18, PXN, PYCR1, QARS1, QKI, RAB24, RAB3IP, RABGGTA, RAD52, RAD9A, RALGAPA1, RBCK1, RBM25, RBM6, RBM8A, RELA, REPS1, RFC5, RGL3, RGP1, RHOT2, RINL, RIOK1, RIPOR1, RMC1, RMND5B, RNF123, RNF126, RNF213, RNF214, ROBO3, RPAIN, RPGR, RPL12, RPL13A, RPL17, RPL27, RPL38, RPP21, RPP30, RPS15, RPS21, RPS9, RRP8, RTF2, RUSC1, RUSF1, SAMD4A, SASS6, SBF1, SCART1, SEC24C, SEPTIN3, SETD4, SETD6, SF3B1, SGCE, SGK1, SGSM3, SH2D3A, SH3BP2, SHFL, SHMT2, SIRT6, SIRT7, SKIL, SLC10A3, SLC12A4, SLC25A3, SLC25A37, SLC25A39, SLC29A1, SLC2A3, SLC35A5, SLC37A4, SLC38A7, SLC43A2, SLC4A11, SLC75A1, SLX4, SMOX, SMTN, SMYD2, SNAP23, SNRNP25, SNRPA1, SNX15, SNX22, SPAG5, SPG7, SPNS2, SPSB3, SRSF4, SRSF5, SSB, ST3GAL1, STARD3, STIL, STING1, STK16, STMN1, STRN4, STX4, SUGP2, SUN1, SUPT7L, SYT8, SYTL1, SYVN1, TAF1D, TAF6, TARDBP, TBK1, TCF25, TECR, TEDC2, TFR2, TGFBI, TGOLN2, THADA, THAP7, THBS1, THOC1, THOC6, TIAL1, TINAGL1, TJP2, TLCD3A, TLN2, TMEM106A, TMEM138, TMEM175, TMEM208, TMEM218, TMEM259, TMEM33, TMEM79, TMEM94, TNFRSF25, TNS3, TOP3B, TPCN1, TPP1, TPRN, TRIM28, TRIM33, TRIM45, TRIP10, TRMT1, TRNAU1AP, TRPT1, TSC1, TSEN2, TSPAN17, TSPAN31, TTC19, TTC3, TTLL3, TUBA4A, TUBGCP6, TYMP, U2AF1L4, UBE2T, UBE2V1, UBL5, UBXN1, UCHL1, UCK1, UCKL1, UFD1, UNC93B1, USE1, USF2, USP11, USP14, USP34, VAMP1, VDAC2, VPS28, WDR45, WDR6, WDR73, WDR90, WDTC1, XBP1, XPO1, XPOT, YBX3, YDJC, YJU2B, ZBED11, ZBTB17, ZBTB21, ZBTB35, ZC3H11A, ZC3H14, ZDHHC4, ZDHHC5, ZFYVE19, ZGPAT, ZMYM2, ZMYM5, ZNF181, ZNF232, ZNF248, ZNF266, ZNF317, ZNF333, ZNF598, ZNF655, ZNF7, ZSWIM8, ZWINT, ZYX
Column: can-25-4971_table_s8_suppst8.xlsx-HCC1806-RI_MATS_JC-GeneID

Genes (285): ABHD11, ACOT8, ACSL4, ALG1, ALG13, ALKBH8, ANAPC15, ANKHD1, ANKLE1, ANKRD13D, ANP32A, AP5Z1, ARAP3, ASNS, ATP11A, BCS1L, BMP1, BPHL, C1orf35, CACNA2D1, CAPN10, CARMIL3, CARS2, CC2D1B, CCDC138, CCDC82, CCNJ, CCNL2, CDC27, CDC37, CELF1, CENPT, CEP192, CEP295, CEP57L1, CEP70, CHCHD6, CHD1L, CHFR, CIC, CIP2A, CLASP1, CLCN2, CLCN6, CLK1, CLK4, CLMP, CNBP, COPS8, COQ8A, COX11, COX6C, CRTC2, DBNL, DCLRE1C, DDX11, DEF8, DIS3L, DNAJC21, DOCK1, DOK4, DPAGT1, DPH1, DRAP1, DXO, DYNC2H1, DYRK1A, ECHDC1, EEF1D, EFHC1, EML3, ENTPD6, ERBB2, ERI2, EXOSC8, FAAH, FAM133B, FAM149A, FAM24B, FAM3A, FBXO27, FBXW5, FCHSD2, FDPS, FIRRM, FKBP11, FKTN, FLNA, FOSB, FUZ, GALT, GGT5, GPATCH4, GRINA, GSDMD, GSS, GSTP1, HAGHL, HDAC10, HDAC7, HIPK2, HMGN1, HSD17B4, ICA1, IFT80, IKBKB, INAVA, INTS13, INTS8, ISG20, ITGB7, KANK1, KAT5, KCTD15, KIF1B, KLF4, KRABD3, LBHD1, LRWD1, LYPD3, LYPLAL1, MAN1B1, MAN2C1, MAP9, MCM3AP, MCM4, MCM8, MECOM, MECR, MED12, MED24, MEIS3, METTL8, MFAP2, MFSD1, MGA, MGAT4B, MKNK2, MLST8, MMS19, MORF4L1, MORF4L2, MPV17, MRPL11, MRPS11, MSTO1, MTFR1L, MTG1, MYNN, NAPRT, NCOA3, NDUFV1, NECAB3, NKIRAS2, NOC2L, NOSIP, NPRL2, NR4A2, NSD2, NUPR1, PAM16, PAPLN, PBXIP1, PCGF3, PDCD6IP, PDIA5, PES1, PHF23, PIERCE1, PIGT, PIKFYVE, PINK1, PLD2, PLD3, PLSCR1, PLXNB2, PPIP5K1, PPP4C, PPP6R3, PROCA1, PRR13, PRR5, PSEN2, PSMA3, PSMD2, PTPN4, PXN, RAB40C, RAD9A, RANBP3, RBM33, RBM39, RBM42, RECQL4, REXO1, RFC2, RIC8A, RNF19B, RNF32, RPL3, RPS6KA3, RPS7, RPS9, SAFB, SAP130, SAP30BP, SARM1, SBF1, SCLY, SDHA, SENP2, SETD6, SH2B1, SH3TC2, SLC25A36, SLC38A6, SLC39A13, SLC43A3, SLC52A2, SMNDC1, SMOX, SPAG5, SPAG9, SPG7, SPINK13, SSH2, STAU1, STOML1, STRADA, STRN4, TALDO1, TANGO2, TBPL1, TCF7, TCF7L2, TECR, TERF2, TEX10, THADA, THOC1, THOP1, TJAP1, TMBIM4, TMEM131L, TMEM214, TMEM25, TMEM54, TMX2, TNNT2, TNRC6A, TOM1, TPP1, TRMT1, TRPM7, TSLIG3C, TSPAN31, TWNK, UBL4A, URM1, UROS, USP48, USP5, VDAC1, VMP1, VPS13B, WDR45, YAF2, ZBED1, ZBTB35, ZC3H12A, ZC3H14, ZCWPW1, ZFAND2A, ZMYND11, ZNF138, ZNF180, ZNF23, ZNF518A, ZNF559, ZNF575, ZNF692, ZNF7, ZNF707, ZNF778, ZNF83
Column: can-25-4971_table_s9_suppst9.xlsx-SUM149-A3SS_MATS_JC-GeneID

Genes (286): ABHD11, ACOT8, ACSL4, ALG1, ALG13, ALKBH8, ANAPC15, ANKHD1, ANKLE1, ANKRD13D, ANP32A, AP5Z1, ARAP3, ASNS, ATP11A, BCS1L, BMP1, BPHL, C1orf35, CACNA2D1, CAPN10, CARMIL3, CARS2, CC2D1B, CCDC138, CCDC82, CCNJ, CCNL2, CDC27, CDC37, CELF1, CENPT, CEP192, CEP295, CEP57L1, CEP70, CHCHD6, CHD1L, CHFR, CIC, CIP2A, CLASP1, CLCN2, CLCN6, CLK1, CLK4, CLMP, CNBP, COPS8, COQ8A, COX11, COX6C, CRTC2, DBNL, DCLRE1C, DDX11, DEF8, DIS3L, DNAJC21, DOCK1, DOK4, DPAGT1, DPH1, DRAP1, DXO, DYNC2H1, DYRK1A, ECHDC1, EEF1D, EFHC1, EML3, ENTPD6, ERBB2, ERI2, EXOSC8, FAAH, FAM133B, FAM149A, FAM24B, FAM3A, FBXO27, FBXW5, FCHSD2, FDPS, FIRRM, FKBP11, FKTN, FLNA, FOSB, FUZ, GALT, GGT5, GPATCH4, GRINA, GSDMD, GSS, GSTP1, HAGHL, HDAC10, HDAC7, HIPK2, HMGN1, HSD17B4, ICA1, IFT80, IKBKB, INAVA, INTS13, INTS8, ISG20, ITGB7, KANK1, KAT5, KCTD15, KIF1B, KLF4, KRABD3, LBHD1, LRWD1, LYPD3, LYPLAL1, MAN1B1, MAN2C1, MAP9, MCM3AP, MCM4, MCM8, MECOM, MECR, MED12, MED24, MEIS3, METTL8, MFAP2, MFSD1, MGA, MGAT4B, MKNK2, MLST8, MMS19, MORF4L1, MORF4L2, MPV17, MRPL11, MRPS11, MSTO1, MTFR1L, MTG1, MYNN, NAPRT, NCOA3, NDUFV1, NECAB3, NKIRAS2, NOC2L, NOSIP, NPRL2, NR4A2, NSD2, NUPR1, PAM16, PAPLN, PBXIP1, PCGF3, PDCD6IP, PDIA5, PES1, PHF23, PIERCE1, PIGT, PIKFYVE, PINK1, PLD2, PLD3, PLSCR1, PLXNB2, PPIP5K1, PPP4C, PPP6R3, PROCA1, PRR13, PRR5, PSEN2, PSMA3, PSMD2, PTPN4, PXN, RAB40C, RAD9A, RANBP3, RBM33, RBM39, RBM42, RECQL4, REXO1, RFC2, RIC8A, RNF19B, RNF32, RPL3, RPS6KA3, RPS7, RPS9, SAFB, SAP130, SAP30BP, SARM1, SBF1, SCLY, SDHA, SENP2, SETD6, SH2B1, SH3TC2, SLC25A36, SLC38A6, SLC39A13, SLC43A3, SLC52A2, SMNDC1, SMOX, SPAG5, SPAG9, SPG7, SPINK13, SSH2, STAU1, STOML1, STRADA, STRN4, TALDO1, TANGO2, TBC1D7, TBPL1, TCF7, TCF7L2, TECR, TERF2, TEX10, THADA, THOC1, THOP1, TJAP1, TMBIM4, TMEM131L, TMEM214, TMEM25, TMEM54, TMX2, TNNT2, TNRC6A, TOM1, TPP1, TRMT1, TRPM7, TSLIG3C, TSPAN31, TWNK, UBL4A, URM1, UROS, USP48, USP5, VDAC1, VMP1, VPS13B, WDR45, YAF2, ZBED1, ZBTB35, ZC3H12A, ZC3H14, ZCWPW1, ZFAND2A, ZMYND11, ZNF138, ZNF180, ZNF23, ZNF518A, ZNF559, ZNF575, ZNF692, ZNF7, ZNF707, ZNF778, ZNF83
Column: can-25-4971_table_s9_suppst9.xlsx-SUM149-A3SS_MATS_JC-geneSymbol

Genes (244): ABCC3, ABCD4, ABHD11, ACBD4, AFAP1L2, AFG2B, ALG3, ALS2CL, ANAPC11, ANKRD54, ANXA2, ANXA4, AP4M1, AP5Z1, ARID4A, ATG2A, ATG4D, ATP5F1A, ATP7B, AUP1, BEAN1, BKGD, BTN2A2, CAMK2D, CAMK2G, CAPN10, CARS2, CCDC150, CCDC159, CCNQ, CENPW, CFAP410, CHD3, CHD4, CHID1, CHLSN, CHRNA10, CHTF18, CIZ1, CLIP4, COL16A1, COL27A1, COPS5, CPSF3, CS, CTNND1, DALRD3, DDX19A, DDX41, DEDD, DHX29, DNAJC19, DPP7, DRG2, DSN1, DTYMK, DXO, ERMAP, ETF1, EVPL, EXOG, EXOSC1, EXOSC2, FANCA, FASTK, FLAD1, FPGS, FTSJ1, FZR1, GALT, GAPVD1, GIT2, GOLGA1, GORASP1, GPAA1, GPRC5C, GRHL1, GSS, GTF3C1, HDAC7, HEATR6, HEMK1, HEXA, HEY1, HPS5, HSD17B4, HUWE1, IDH3A, IDH3B, IFRD2, IFT81, INPP5F, INTS14, IRF3, IRF9, IST1, ITPA, KIAA1191, LETMD1, LIN54, MAD2L2, MADD, MAEA, MAP3K12, MAP4K4, MDM2, MECR, METTL23, MIA2, MPI, MRPL11, MTARC1, MTRF1, MTX1, MYL5, NAB1, NAT9, NBPF3, NCAPG, NCDN, NCOR1, NEIL2, NEMP1, NETO2, NLN, NLRP1, NLRP2, NOD2, NPAS2, NPRL2, NRM, NSUN4, NUMA1, OGFOD1, OPN3, OR10A6, OSBPL1A, OSBPL2, PACS2, PAN2, PARK7, PARL, PAX6, PCLO, PHGDH, PLD2, POLI, POLL, POLR3H, PPOX, PPP2R2D, PRDM10, PSMC3IP, PSME1, PVR, QTRT1, RAB17, RABGAP1L, RABL2B, RAD52, RCCD1, RCN1, RHOT2, RNF31, ROGDI, RPL12, RPL13A, RPL41, RPP30, RPS12, RPS8, RREB1, RSKR, SAMD12, SAT2, SCAP, SEPTIN10, SEPTIN2, SETD6, SH3D19, SHPRH, SHROOM1, SLC25A1, SLC33A1, SLC37A4, SLC41A3, SLC52A2, SNX11, SORBS2, SORBS3, SPACA6, SPECC1, SPG7, SSBP4, SSH3, ST3GAL3, STK11IP, STRADA, STXBP2, SUMF2, SUV39H2, TACC2, TAF6, TANGO2, TCEAL3, TCF3, THOC7, THUMPD2, TIRAP, TLE1, TMCO4, TMEM147, TMEM161A, TMEM161B, TMEM68, TRAF4, TRAPPC4, TROAP, TRRAP, TSC1, TSPAN4, TTLL3, TTLL4, TVP23C, UBAP2L, UBE2T, ULK3, UPF1, USF1, USP32, VARS1, VDR, VPS29, WDR18, WDR90, WRAP53, XPOT, YBEY, YIF1B, ZNF232, ZNF37A, ZNF740, ZNF79, ZSCAN26
Column: can-25-4971_table_s9_suppst9.xlsx-SUM149-A5SS_MATS_JC-GeneID

Genes (245): AARSD1, ABCA7, ABCD4, ABI2, ACBD5, ACOT11, ACTR1B, ADGRE5, AEBP2, ANKRD13C, ANKRD39, AP1G2, AP2M1, AP3S2, ARFGAP2, ARIH2, ARPC1B, ARPC2, ATXN2L, BAIAP2L1, BANP, BCAR3, BCL7B, BIN1, BIN3, BRD8, CARD10, CARD14, CBY1, CCDC66, CCM2, CCNL2, CDH13, CDK19, CDS2, CEACAM19, CEMIP2, CHD4, CHN1, CHTF18, CLN3, COL27A1, CROCC, CRTC1, CSRP1, CTBP2, CTDSP2, CWF19L1, CYRIB, DCBLD1, DENND2B, DEPDC5, DHCR24, DHPS, DISC1, DMKN, DNER, DNPEP, DOCK6, DPY19L4, DTNB, DYNC1I2, EDIL3, EEF1D, EIF2A, EIF4G3, ELMO3, ENOSF1, EPHB4, ESCO1, ETHE1, EXOC2, FAM169A, FANCA, FGGY, FLNA, FLOT1, FNBP1, FUBP3, FXYD3, GADD45B, GARRE1, GATA2, GATAD2A, GIGYF2, GIPC1, GIT2, GOLGA3, GON4L, GPR161, HDAC10, HM13, HNRNPF, HR, HSD11B1L, HSD3B7, HUWE1, IL1RAP, ILDR1, INPP5K, IQCH, IQCK, IRF5, JADE1, KIAA0753, KIAA1191, KIFC3, KRABD2, LIN9, LRP5, LRRC49, LRRFIP1, LSM14A, LYRM1, MAP3K3, MAPK9, MARK4, MDC1, MDM2, MECR, MEGF8, METRN, MFAP3, MFSD2A, MGME1, MICALL1, MINDY1, MLLT6, MMD, MRPL48, MRPL55, MRTO4, MTHFSD, MUC1, MYNN, N4BP2, NAE1, NEDD1, NEK9, NLRC5, NOL9, NRG1, NSD2, NSUN4, NUMB, NUP58, NUP93, PACSIN3, PCIF1, PCNX1, PHC3, PHF7, PHGDH, PIF1, PIKFYVE, PITPNM2, POLK, POLL, POLR2H, POLR3C, PPIF, PPOX, PRDX1, PRIMPOL, PRKAG1, PTPRF, PYCR1, RAB28, RANBP10, RANBP17, RECQL4, REXO1, RFC2, RFFL, RINT1, RMP64, RNF181, RNPEP, RPS6KA3, RRBP1, RUNX1, SENP2, SETD1A, SGCE, SIN3B, SIRT2, SLC12A8, SLC16A5, SLC2A11, SLC30A6, SLC38A7, SLC38A9, SLC41A3, SMIM7, SPIDR, SPINK13, ST7, ST7L, STAP2, STAU1, STRN4, SUPT7L, SYCP2L, SYTL1, TASP1, TBC1D5, TBCD, TCF3, TCF7L2, TEAD1, TECPR1, TFB2M, TFDP1, THBS3, THNSL2, TIMELESS, TLN2, TMEM25, TNC, TOM1L2, TRIM66, TRMT2B, TRNT1, TSNARE1, TSPAN17, TSPAN9, TTYH2, TUT4, TYK2, UBAP2L, UBE2C, UBE2F, UBE2Q2, UBXN2B, UEVLD, ULK1, VPS37C, WARS1, WASF3, WDSUB1, WIPF2, XYLT2, YY1AP1, ZBTB38, ZNF710
Column: can-25-4971_table_s9_suppst9.xlsx-SUM149-MXE_MATS_JC-GeneID

Genes (246): AARSD1, ABCA7, ABCD4, ABI2, ACBD5, ACOT11, ACTR1B, ADGRE5, AEBP2, ANKRD13C, ANKRD39, AP1G2, AP2M1, AP3S2, ARFGAP2, ARIH2, ARPC1B, ARPC2, ATXN2L, BAIAP2L1, BANP, BCAR3, BCL7B, BIN1, BIN3, BRD8, CARD10, CARD14, CAST, CBY1, CCDC66, CCM2, CCNL2, CDH13, CDK19, CDS2, CEACAM19, CEMIP2, CHD4, CHN1, CHTF18, CLN3, COL27A1, CROCC, CRTC1, CSRP1, CTBP2, CTDSP2, CWF19L1, CYRIB, DCBLD1, DENND2B, DEPDC5, DHCR24, DHPS, DISC1, DMKN, DNER, DNPEP, DOCK6, DPY19L4, DTNB, DYNC1I2, EDIL3, EEF1D, EIF2A, EIF4G3, ELMO3, ENOSF1, EPHB4, ESCO1, ETHE1, EXOC2, FAM169A, FANCA, FGGY, FLNA, FLOT1, FNBP1, FUBP3, FXYD3, GADD45B, GARRE1, GATA2, GATAD2A, GIGYF2, GIPC1, GIT2, GOLGA3, GON4L, GPR161, HDAC10, HM13, HNRNPF, HR, HSD11B1L, HSD3B7, HUWE1, IL1RAP, ILDR1, INPP5K, IQCH, IQCK, IRF5, JADE1, KIAA0753, KIAA1191, KIFC3, KRABD2, LIN9, LRP5, LRRC49, LRRFIP1, LSM14A, LYRM1, MAP3K3, MAPK9, MARK4, MDC1, MDM2, MECR, MEGF8, METRN, MFAP3, MFSD2A, MGME1, MICALL1, MINDY1, MLLT6, MMD, MRPL48, MRPL55, MRTO4, MTHFSD, MUC1, MYNN, N4BP2, NAE1, NEDD1, NEK9, NLRC5, NOL9, NRG1, NSD2, NSUN4, NUMB, NUP58, NUP93, PACSIN3, PCIF1, PCNX1, PHC3, PHF7, PHGDH, PIF1, PIKFYVE, PITPNM2, POLK, POLL, POLR2H, POLR3C, PPIF, PPOX, PRDX1, PRIMPOL, PRKAG1, PTPRF, PYCR1, RAB28, RANBP10, RANBP17, RECQL4, REXO1, RFC2, RFFL, RINT1, RMP64, RNF181, RNPEP, RPS6KA3, RRBP1, RUNX1, SENP2, SETD1A, SGCE, SIN3B, SIRT2, SLC12A8, SLC16A5, SLC2A11, SLC30A6, SLC38A7, SLC38A9, SLC41A3, SMIM7, SPIDR, SPINK13, ST7, ST7L, STAP2, STAU1, STRN4, SUPT7L, SYCP2L, SYTL1, TASP1, TBC1D5, TBCD, TCF3, TCF7L2, TEAD1, TECPR1, TFB2M, TFDP1, THBS3, THNSL2, TIMELESS, TLN2, TMEM25, TNC, TOM1L2, TRIM66, TRMT2B, TRNT1, TSNARE1, TSPAN17, TSPAN9, TTYH2, TUT4, TYK2, UBAP2L, UBE2C, UBE2F, UBE2Q2, UBXN2B, UEVLD, ULK1, VPS37C, WARS1, WASF3, WDSUB1, WIPF2, XYLT2, YY1AP1, ZBTB38, ZNF710
Column: can-25-4971_table_s9_suppst9.xlsx-SUM149-MXE_MATS_JC-geneSymbol

Genes (327): ABCA7, ABCB8, ABCF3, ABHD14A-ACY1, ABTB1, ACADVL, ACTG1, ACTR1B, ACY1, ADCK5, AKR1B1, ALDH16A1, ALKBH6, ALS2CL, ANAPC5, ANKRD28, ANKZF1, AP1G2, AP5Z1, APBB3, APEX1, AQP3, AQR, ARAP1, ARHGAP21, ARHGAP4, ARHGDIA, ARHGEF16, ATP13A2, ATXN2L, B4GALT3, BDH2, CAMKK1, CANT1, CARD19, CARM1, CC2D1A, CCAR2, CCDC159, CCDC28B, CCDC78, CCDC88B, CCHCR1, CCNK, CDK11A, CDK16, CDK2, CHD4, CHD8, CHMP2A, CIRBP, CLCN2, CLK3, CNTROB, COMMD4, COMMD7, COQ6, COQ8A, CPNE1, CRIP2, CSK, CSRP1, CTPS1, CUTA, CYP4F12, DCAF7, DCTN1, DCXR, DDR1, DDX11, DDX17, DDX23, DDX27, DDX39A, DDX3X, DDX41, DDX5, DDX55, DDX56, DEDD, DEF8, DENND4C, DGKA, DGKZ, DNHD1, DPF1, DRG2, DYNC1H1, DYNC1LI1, DYNLL1, ECI2, EFTUD2, EIF2B5, EIF4G1, ELAC2, EME1, EXOSC8, FAHD2B, FAM133B, FBXL6, FBXW7, FLNA, FN1, FSCN2, FSTL3, FTSJ1, FXYD3, GALK1, GALT, GCH1, GET1, GET4, GFUS, GIGYF1, GLS2, GLYCTK, GNG5, GORASP1, GPAA1, GPATCH4, GRINA, GTPBP4, HAAO, HCFC1R1, HEMK2, HLA-DOB, HMBS, HMG20B, HNRNPH1, HPS4, HSD11B1L, HSDL1, HSF1, HSPE1, HSPH1, HYOU1, IDH3B, IGSF9, ILK, IMP4, IRAK1, IRF3, JMJD8, KANK1, KAZN, KCNN4, KDM2B, KDM5C, KPNA5, KRI1, KRT15, KRTCAP2, LGALS1, LIMD2, LIN37, LMLN, LRRC57, LTA4H, MAP3K7, MAT2A, MBP, MCAM, MED12, MED17, METTL4, MFAP2, MIIP, MINK1, MLF2, MLX, MPPE1, MPV17, MRPS22, MTMR11, MTO1, MVD, MYO15B, NAA10, NAPEPLD, NBPF9, NCAPG2, NCAPH2, NDUFB10, NECAB3, NF1, NGDN, NIT1, NKIRAS2, NKTR, NOL11, NOL8, NOSIP, NPEPPS, NUP62, OGT, OSBPL2, P2RX4, PAN2, PAX6, PCSK4, PCYT1A, PCYT2, PDCD2L, PDXDC1, PFAS, PFKM, PHB2, PHF19, PHGDH, PISD, PLEKHG4, PLPBP, PNISR, POLM, POLR1C, PPP1R12C, PQBP1, PSMD11, PSMD4, PTK7, RAB34, RAB3IP, RABGGTA, RAD51D, RAD52, RASSF7, RAVER1, RBCK1, RBM25, RBM45, RBM8A, RELA, RHOT2, RIN1, RIOK3, RIPOR1, RMC1, RNASEH2A, RNF126, RNF213, RPL10A, RPL13, RPL13A, RPL17, RPL19, RPP21, RPP30, RPS2, RUFY1, RUSF1, RUVBL2, SBF1, SCYL1, SEC23A, SEC24C, SELENBP1, SEPTIN3, SF3B1, SH3TC2, SIRT7, SLC20A1, SLC25A39, SLC2A11, SLC4A11, SLC52A1, SPATA20, SPIN3, SRSF1, SRSF7, SSRP1, STARD3, STRA6, STUB1, STX10, SYMPK, TAF9B, TAFAZZIN, TAMM41, TAPBPL, TBK1, TCEAL4, TECR, TEDC2, TFAP4, TINAGL1, TM4SF1, TMC6, TMEM147, TMEM150A, TMEM161A, TMEM184A, TMEM185A, TMEM191B, TMEM80, TMEM94, TPP1, TPRN, TRAPPC2L, TRIP10, TRNAU1AP, TSC2, TSPAN17, TSPAN31, UBXN1, USP11, USP15, USP39, VDAC2, VPS13D, VPS28, WDR90, XAB2, YBX3, YDJC, YJU2B, YWHAB, ZBTB21, ZC3H14, ZDHHC13, ZDHHC4, ZFAND1, ZG16B, ZNF232, ZNF383, ZNF789, ZSCAN25, ZSCAN31
Column: can-25-4971_table_s9_suppst9.xlsx-SUM149-RI_MATS_JC-GeneID

Paper: PMC13669733 (part 3 of 16)
